Gene lists read by software from the paper's tables and supplementary files (Rummagene). Names were converted to human gene symbols, whatever the organism studied; row order is not kept.

Genes (10): TLR8, ARG1, IDO1, IL10, GATA3, TBX21, IL17A, STAT3, TLR7, IL4
Column: Table_2.docx-0-Gene
Caption: Click here for additional data file

Paper: PMC7933669
